Paper: PMC7003049
Source: Rummagene, which extracts columns of genes from supplementary tables. Genes are given as human symbols even where the study used another organism, and not in the table's order.

Column: mmr-21-03-1097.nxml--Gene
Caption: were synthesized by Takara Biotechnology Co., Ltd. and their respective sequences are presented in **Table I**  Primer sequences used for the reverse transcription-quantitative PCR analysis of relative mRNA expression levelsUIIGPR14JAK2STAT3MMP-2TIMP-2Collagen ICollagen IIIβ-actin
Genes (5): JAK2, MMP2, STAT3, UTS2, UTS2R
